Paper: PMC12549817 (part 2 of 2)
Gene lists read by software from the paper's tables and supplementary files (Rummagene). Names were converted to human gene symbols, whatever the organism studied; row order is not kept.

Column: 41467_2025_64447_MOESM16_ESM.xlsx-Figure_4I-Figure_4I
Genes (340): NR1H2, GATA5, ZBTB7B, USF2, FLI1, JUNB, TFDP1, CREB5, CTCF, BHLHE22, ZEB1, PBX1, KLF2, MEIS2, RFX5, BACH1, E4F1, E2F6, CREM, MEIS1, BACH2, MECP2, TFE3, HOXA1, HOXA6, HES5, STAT2, PGR, TEAD1, ZNF232, NFATC4, TCF4, CREB3L2, PRRX1, CEBPB, KLF6, KLF10, TBP, FOSB, NR2C2, SMAD9, MEIS3, HOXA3, RFX1, POU2F2, TBX15, TCF12, CEBPZ, ZNF148, STAT3, ELK1, HINFP, SMARCC1, NFKB1, TEAD4, HSF2, IRF1, HOXC5, ERF, IRF2, CREB3L1, MAFA, MYC, NR1D2, NR2C1, SRF, MAZ, EP300, GATA2, SOX12, ZNF35, SOX5, HES4, SMARCC2, MTF1, EGR3, THRA, EMX2, FOSL1, NFATC1, GABPA, NFATC3, MAF1, HOXB7, CEBPD, FOXO4, ETS1, HOXA7, RBPJ, ETV1, KLF16, THAP1, HOXD8, FOXL1, JUND, KLF7, BMAL1, RELA, MXI1, HOXD3, NFIB, ZNF263, HSF4, HOXA5, IRF3, MNT, SP2, PPARD, MSX1, RXRA, ZNF219, NR2F2, CEBPG, HOXD11, RARG, ETV7, RUNX1, MSC, SMAD1, HMGA1, SP1, ZNF274, MGA, SP3, HIC1, AHR, FOXF1, ETV6, TBX21, E2F3, SREBF2, CREB3, TGIF2, ATF3, ARNT, RELB, ELF4, GMEB1, GATA6, ATF4, FOXP1, HOXC10, CUX1, NR2F6, NR1D1, EGR2, RFX3, RREB1, SOX4, IRF7, TGIF1, PPARA, BHLHE41, BRCA1, TCF21, FOXJ3, TEF, FOXD1, MYBL1, MEF2D, ZNF76, KDM2B, SOX18, SOX6, NR3C1, ZFY, PURA, SIX1, SPATA6, TFAP2A, GSC, ATF1, FOSL2, ZFX, SP4, NRF1, KLF5, TP53, PBX3, ZNF524, ENO1, ARID3A, SREBF1, HOXB2, ESR1, GLI3, HBP1, CLOCK, HLF, KLF3, SOX9, ZBTB7A, HOXB5, REST, REL, ZNF740, FOXC2, ETV5, DLX2, HIVEP2, FOXK2, THRB, GATA3, HSF1, FOXO6, BCL6, FOXO3, FOXJ2, SOX13, HOXC9, HOXD10, TFAP4, ETV2, GLI2, POU3F1, MZF1, ETV3, FOXN2, NFE2L2, E2F4, KLF9, MAFF, MEF2A, GMEB2, RUNX3, NFE2L1, SMAD4, HEYL, PATZ1, MAX, IKZF1, MLX, RARB, RFX2, ATF6, TFEB, RORA, KLF8, FOXP4, MEF2B, JDP2, FOXD2, NFIC, MAF, YY1, NR2F1, EGR1, CBFB, TCFL5, TBX2, NFYC, SMAD3, NR1H3, DBP, MAFG, KLF13, NFIX, THAP11, HOXC11, ELK3, NFYA, HOXB4, GLI1, SIX5, PPARG, IRF9, DDIT3, HOXA9, ZNF384, HOXD9, POU2F1, TFCP2, CREB1, STAT6, ELF1, FOXK1, MAFB, TCF3, MEF2C, STAT5A, TCF7, ZBTB47, PRDM1, GLIS2, FOXO1, ATF2, TBX3, ZNF354C, BBX, HOXA11, MITF, NFKB2, NFIA, ZNF281, TCF7L1, ELK4, RARA, KLF15, ZNF143, ELF2, BATF3, ERG, FOXC1, HEY1, NFYB, ESRRA, ARID5B, IRF8, KLF12, RXRB, NFATC2, MAFK, ZBTB33, BPTF, SMAD5, ATF6B, HOXC6, FOXF2, BHLHE40, NFIL3, PKNOX1, FOXN3, KLF11, IRX1, PAX8, XBP1, HES1, IRX3, STAT1, ATF7, FOS, USF1, HEY2, IRX2, TFDP2, KLF4, JUN, ETS2, HIF1A, OSR1

Column: 41467_2025_64447_MOESM16_ESM.xlsx-Figure_S6E-Figure_S6E
Genes (67): ARL4C, MFAP5, KLK4, CENPF, FBLN5, PDGFRA, ITM2C, ITGA8, IL33, RRAD, TOP2A, FAP, THBS2, COL4A1, RORB, GATA3, FXYD6, ASPM, RERGL, RGCC, POSTN, AQP1, STEAP4, SPARC, AGT, MYH11, ACTA2, GPC3, FN1, ACTG2, TIMP3, CHRDL1, RGS5, TK1, CTHRC1, NTRK2, CYGB, LRRC15, GPR68, ABCC9, IL33R, ISG15, CSRP1, CFD, ADH1B, CD248, SFRP4, GBP4, PDLIM5, IFIT3, TMSB4X, C7, SCARA5, STAT1, COL11A1, TAGLN, SFRP1, IFI44L, SUCNR1, THY1, NTRK3, SFRP2, CYSLTR2, CD36, MKI67, TM4SF1, S100A4

Column: 41467_2025_64447_MOESM16_ESM.xlsx-Figure_S6F-Figure_S6F
Genes (47): CD36, RERGL, TK1, RGS5, TOP2A, ASPM, TMSB4X, ACTA2, TM4SF1, COL4A1, GBP4, TIMP3, THBS2, FN1, ARL4C, SUCNR1, CD248, FXYD6, ACTG2, CTHRC1, ITM2C, STEAP4, SPARC, IFIT3, MYH11, AGT, IL33, ABCC9, RRAD, CSRP1, PDLIM5, POSTN, TAGLN, THY1, NTRK2, STAT1, CYSLTR2, CENPF, NTRK3, IFI44L, S100A4, RGCC, CYGB, ADH1B, MKI67, FAP, ISG15

Column: 41467_2025_64447_MOESM16_ESM.xlsx-Figure_S7B-Figure_S7B_left_panel_pericyte
Genes (1375): PEBP1, TFPI, ACTB, RPS3, DLC1, RSF1, CD44, ESD, SPARCL1, PIK3R1, GAPDH, ISYNA1, RPL29, PRPF40A, ROCK2, AKT3, NONO, IRF2BP2, TAF7, HNRNPL, ATP5F1C, NDUFB1, LRRFIP1, NDUFA1, TINAGL1, CBX3, RPL5, PRXL2A, ARHGAP17, NDUFS1, MAGT1, PAFAH1B1, SPEN, NUTF2, ADAMTS1, ARHGAP42, PDIA3, MYO1B, MOB1A, TCF4, ANXA1, RAB10, FERMT2, MOCS1, PRKG1, YWHAQ, SAP18, SEPTIN7, WDR1, TMX3, GGT5, RPL27, MEF2D, SF3B1, BOD1L1, LRP1, ACO2, NCOA4, CEBPB, ERGIC3, HNRNPU, HNRNPA0, AAMP, S100A11, BANF1, ARPC5, SEC14L1, TRIM8, SHISA5, YY1, HSP90AB1, SLIT3, RPL28, MAN1A2, ELOB, RAP1B, EEF1D, CCND1, SOD1, SARAF, ACTN4, EBF2, BRK1, TNS1, CAPNS1, PRRC2C, APP, SSBP1, MDFIC, RHOB, PMEPA1, MT-ND3, PAK2, USP22, TPR, TMEM230, PLPP1, UBE2N, PTGES3, CFH, LMO4, SPATS2L, NDUFB4, COL4A1, HNRNPA1, CNN3, PTPRA, OLFML2B, SAMD4B, ITGA4, TAGLN, DNAJB6, ADAR, EPB41L1, PSMB2, IGF2R, ADGRA2, ITGA7, IFI27, RPL12, LENG8, RPL35A, MTPN, ENTPD1, FSTL1, ZNF532, RBFOX2, CLMN, SGCB, RPL41, THY1, CHMP4B, ROCK1, SLTM, PACSIN2, WAC, PARM1, UBXN4, SLC25A3, SDCBP, CHST2, AGTR1, PTP4A3, RAB2A, SRSF4, MYH11, HNRNPH3, RPL30, GJC1, EMC4, KANK2, PPP1R14A, SH3PXD2A, BAX, FKBP1A, RPN2, ENO1, ANTXR1, RPL26, ZNHIT1, PRRC2B, EIF4A2, ZMIZ1, ATN1, PLXND1, MLF2, NCKAP1, COL1A2, CTSB, CAPZA1, HNRNPM, TM9SF2, DYNC1I2, GUCY1A2, SPCS1, FOXP1, NDN, LDHA, SERBP1, RPS25, SRGN, FYTTD1, RPS4X, AHCYL1, CDH6, THOC2, ERH, CRIP2, ARF4, MYL9, RPL32, MEF2C, TMSB10, EIF3I, UBA1, MPRIP, HNRNPK, AHNAK, ATRX, STEAP4, SEPTIN11, AP2B1, PNN, DUSP1, PALM2AKAP2, ATP5MK, EIF4B, COPB2, LBH, ARLN, TOB1, BTF3, HP1BP3, CALCOCO2, SNU13, TMEM59, ATP1B3, RBPJ, EBF1, DAAM2, RPS9, ATP5PD, XRN2, CCND2, CHD4, ASAP1, RPS8, PPP2CA, OCIAD1, PABPN1, DDX21, PRKAR1A, HSP90AA1, MAP1LC3B, RGS5, TNFRSF1A, HSPD1, FBLIM1, TPM2, PRDX6, SSU72, HNRNPC, RPL38, MIMS2, MATR3, TSPAN3, MT-ATP8, FAU, ARHGEF12, IFIT3, PTP4A2, MTCL2, AK3, EIF4G1, RPS23, SEC31A, PDLIM1, CDC42, VSTM4, RPS5, BRI3, TMEM248, NCK2, MXI1, PPA1, NDUFAB1, LAMB1, ZNF580, PPIB, ATP5PF, KCNJ8, KMT2E, PCOLCE, NR3C1, C1orf54, UQCRB, SMARCA5, PSMF1, SMOC2, CIRBP, SON, FTH1, PYURF, UBC, ESAM, NSA2, FAM241A, MYH9, ATP1A1, HSPA8, RHOC, GBP2, HDGF, GABARAPL2, ZNF703, YME1L1, CLIC1, SAMHD1, APLP2, RTL8C, RAB31, CTSC, GJA4, SULF1, IRAG1, DDX17, VMP1, C1QTNF1, TES, RAB7A, IGFBP4, MT-ND1, TMA7, SRSF3, ACTA2, GNAI2, ATP5F1B, LAMA4, WNK1, NFE2L1, TMEM204, WDR82, ILK, FNDC3B, EEF1A1, TIMP2, COMT, TRAK1, DYNLL1, PSMD4, SLC25A6, PPDPF, SSR2, MAGED2, RAB1A, HNRNPF, MIB1, SPIN1, COPA, RABGAP1, COL5A2, NAP1L1, HLA-B, CSPG4, ZFHX3, PURA, SH3KBP1, SSR1, PIEZO2, COBLL1, SNX3, YPEL5, ECM1, PDK4, CBX5, TAPBP, BMPR2, ATF4, VAMP2, BRD2, HDLBP, CKAP4, COL18A1, PLN, PSIP1, ITGAV, PSMA4, EDNRA, ATP2A2, MTHFD2, MTCH1, DAZAP2, RPL31, S1PR3, RPL36, LMAN1, KLF6, DDX3X, TRIP12, RHOA, FRZB, CALM3, TRAPPC1, PCNP, IFNAR1, VASP, H3-3B, ANO1, CMTM6, SRP72, KIAA0040, LPL, UBE3A, PDE5A, RAB14, PCBP1, RPL23, BZW1, ANKRD11, MT-ND4, ANGPT2, LAPTM4B, ST13, FKBP10, C12orf57, PRKACA, ZFP91, EIF3A, SLC7A2, KIF5B, MT-CO1, GSTK1, RPS15A, FILIP1, ATP5MG, OSBPL8, HSPA1A, NACA, GDI2, AGRN, KDELR1, LAMB2, ID3, PRDX3, SPTBN1, HIGD1B, RPL15, RAD23A, CDK2AP1, MYL6, LTBP3, ZYX, SCAF11, FRMD3, GOLIM4, KDM5A, MMP14, TGOLN2, CLDND1, NUCB1, RPS26, PDGFA, RRBP1, ZEB2, EFHD1, TSC22D1, RAD21, UBA52, TMED9, SH2B3, CHMP3, YBX3, U2AF2, PARK7, PTTG1IP, SKAP2, RPS11, LAPTM4A, FKBP9, VAPA, ZBTB20, PLS3, RPS21, RDH11, CLSTN1, ARHGDIA, HNRNPA2B1, LZTS1, SF1, IK, EP300, MT-ATP6, CSNK2B, HMGN1, UBL5, PDLIM7, MORF4L2, CNN2, TCEAL9, CGGBP1, CCT4, ARPC3, CENPB, TM9SF3, EIF3K, EIF4EBP2, FAM120A, RPL21, FLNA, TUG1, RAB5B, CD248, LEPROT, DDX18, HNRNPDL, COPZ1, BCLAF1, CSNK2A1, YWHAE, RASD1, MCAM, YWHAG, LIMA1, RPL27A, BPNT2, TPI1, RPL9, DR1, HMGB1, EGR1, PSMA7, DSTN, CANX, TXNIP, POMP, TMBIM6, PCM1, RBX1, GNAS, CTSD, OAZ2, RAN, CBX6, SELENOW, WSB1, C1R, UQCRH, ZC3H13, COL6A1, RPS29, COX6B1, ZRANB2, NID2, OPTN, DTX3, LGALS1, MORF4L1, PHC2, EPHX1, SLAIN2, GSN, PDE3A, PARVA, RSL1D1, FBN1, CST3, PGF, ATP6V1E1, RPS3A, RNF152, PFN1, TIMP1, AP3S1, MARCKSL1, NID1, RCAN2, SLC38A2, RAB1B, LAMA5, FOXO3, MYCBP2, CLTC, TRIM28, IL6ST, ERLEC1, OS9, RAPH1, TMEM245, COX4I1, CD164, RPL37, MACROH2A1, SP1, ARHGAP5, ATP1B2, RCSD1, MAZ, SYDE1, ITPRIPL2, DHX9, MAP1B, SFPQ, LINGO1, RPL23A, ARHGAP1, LGALS3, CD36, PMP22, GUCY1A1, PPFIBP1, APOBEC3C, YPEL3, RPL6, NBR1, ADGRL2, TCAF1, CTTN, TCEA1, TMEM50A, LAMC1, C11orf58, RBBP7, TSPAN14, THRAP3, RPL34, FXR1, KCNAB1, SYPL1, ANXA6, PLAC9, SMAD5, MT-CYB, GPR4, ITM2B, PTGFRN, HSPA1B, TMTC1, C6orf62, SMAP2, HCFC1R1, PTK2, TMEM47, MAPRE2, UBA2, ZMAT3, CCDC50, DVL3, DYNC1H1, RPL10A, ARHGDIB, SPRY4, TERF2IP, GPX3, COL12A1, FAT1, RAB5C, DDB1, DPYSL2, YWHAH, RPL39, CALU, SLC2A3, ADRA1B, CCDC88A, ARHGAP26, MT-ND5, RPS19, JAM3, AFAP1L2, LASP1, SBDS, ANP32A, SLC25A5, RPLP1, SLC12A2, PNRC1, PPP2R5E, NARS1, PA2G4, ATP5PB, IRF2BPL, XRCC6, DLGAP4, RPL14, SRRM1, GLUD1, SERINC3, RTL8A, UBE2R2, ZBTB7A, VIM, GPBP1, PKM, EHD2, IFI16, MAP3K20, AKAP12, RCN1, CALD1, NAB1, RPS12, HLA-A, DYNC1LI2, NDUFA5, CHD9, GSTP1, LARP1, ATP5ME, BGN, RPS24, RB1CC1, RBM3, HSP90B1, HSPA5, ABI2, APOLD1, UBE2A, ELOVL5, DAD1, CLTA, CSRP1, ASAH1, ARMCX3, RPL7A, MAP4K4, ZFAND5, SCP2, PSMD2, ARL6IP5, ZFP36, OAF, NUFIP2, RRAS, CAPZB, SPCS2, ETS1, TBC1D1, ANXA5, NRARP, ATP5F1E, ANXA11, C5orf24, RPL13, EIF2S3, HIP1, ISCU, GDI1, SSRP1, TCEAL4, CDC42SE1, NOTCH3, DKK3, PPM1G, KLHL23, MT-ND2, NF1, PSAP, EDIL3, BEX3, GPR176, GBP4, PABPC4, SRRM2, DYNLT1, CAV2, CHCHD2, CCT2, SRI, RPL19, PAIP2, COL5A3, CHCHD10, CAVIN1, MYL12B, RPL8, CD59, NREP, CAPRIN1, ATP6AP1, EIF4H, ATP5MC2, UBE2H, AFF4, LPP, PLXDC1, MLEC, SARS1, TIMP3, RUNX1, IGFBP5, CD276, PCBP2, PTPRK, TMED7, HADHB, COX8A, CD81, RNF10, RSRC2, ARHGAP29, UBE2L3, MKLN1, VCL, IFI6, H2AZ2, YWHAB, PRDX1, HIF1A, HNRNPR, RPS14, CEBPD, SERPINB6, PTEN, SMTN, IFITM3, BCL2L1, ADH5, RO60, INPP4B, NDFIP1, HINT1, JADE1, TUBB, RPL18A, RPS20, GOLM2, ZNF618, SEM1, C11orf96, RPS6, B2M, CALM1, COL6A2, IQSEC1, CTNNB1, AXL, SEPTIN4, SH3BGRL3, LAMP2, FKBP4, TRIM44, SUN2, ATP6V0D1, HEYL, SNRPD2, EID1, TSC22D3, BMP1, RWDD1, NFIC, SDC2, HNRNPA3, RRAGA, ARHGEF17, CD63, RNF5, TCF7L2, SELENOP, LRRC58, EIF4G3, CPQ, CMPK1, SLIRP, EDNRB, BPTF, ENPEP, LSM14A, GRINA, GNB1, CPE, P4HB, RBM39, SPECC1, PXDN, TBCA, RPL7, AKAP13, EPAS1, CAV1, CDC50A, MTUS1, LGALSL, RALBP1, PPP1CC, ACTR3, MDH1, RPL10, MAP2, TPM4, CAMK2N1, SEPTIN9, CNOT12, ITGB1, ADAM9, CYB5R3, PTPN12, CRK, SET, TOP1, CSRP2, SNRK, DEK, TRIB2, SRSF5, IQGAP1, YWHAZ, MTDH, ATXN7L3B, ATP5MC3, LAMP1, SEPTIN2, EPHA3, HSBP1, ITM2C, MAP4, PGAM1, NEURL1B, NDRG2, NUDT4, ADD3, PCYOX1, PAPOLA, CTDSP1, HSPB1, RFTN1, CDC42EP4, ADIRF, PFDN5, NPM1, IGFBP7, SOD3, EIF3E, NOP53, SQSTM1, CTNNA1, ABCC9, TRIM22, PJA2, NUCLEOLIN, RBM25, EPS8, RYBP, CDIPT, TAX1BP1, SRPRA, DCAF7, IFITM2, MFGE8, PICALM, PRRX1, BST2, TUBA1B, ATP5MF, RPL7L1, NUCKS1, JAK1, H1-0, AP2M1, BBX, CERS6, COX7C, DDR2, PLEC, CYGB, STARD13, PPIG, CNBP, RNF11, RPL11, TUFM, CCDC102B, SCARB2, FTL, UNC5B, CLK1, KHSRP, GRK5, REEP5, GOLGA7, HLA-F, CHSY1, NEXN, ARHGEF7, UBE2E1, MT-ND4L, COX6A1, RNH1, SYNE2, RDX, SRP14, CDC37, ZEB1, NPTN, OR51E1, LGALS3BP, SOX4, UBE2D3, PDLIM5, H3-3A, NCOR1, TBX2, KCNE4, CRTAP, TLN1, MCL1, FAM20C, TMED10, HIC1, STAT6, RAB6A, ATP6AP2, EI24, TLE1, MT-CO2, FXYD6, PKD2, EIF2S2, MT-CO3, A2M, GUCY1B1, MARCKS, RPL13A, MT2A, CSDE1, CAP1, RNF187, LUC7L3, PHLDA1, UQCRQ, PDIA4, COL6A3, LOXL2, HNRNPUL1, GHITM, CHURC1, CYSTM1, CS, ATP6V0E1, NFIA, JUND, EIF5B, EWSR1, ECE1, DCBLD2, RAP2A, PSME1, PLXNB2, NDUFB2, RPS27L, COMMD6, RHOQ, ATF7, PTMA, ATP5IF1, LIMS1, PPP2CB, AIDA, MGP, HNRNPH1, SPARC, CFAP97, TMSB4X, TOMM20, COL5A1, WASL, VCP, UBE2Q1, CACNA1H, RPS27A, CTSO, KPNB1, UBE2I, PSMB4, RPS27, COPG1, ITGA1, JUNB, TPPP3, COX7A2, CD46, RPS28, RPL35, ACTG1, SELENOF, RBBP4, IPO7, SSB, TEAD1, DST, SMARCA1, TMED2, PLD3, CUX1, CDH11, OST4, JAG1, PUM1, ADD1, MAP7D1, SMIM14, STOM, TMED4, LMNA, TENT5A, QKI, HLA-E, MYLK, SERPING1, CD151, GOLGB1, DNAJC8, SNRPG, ATXN2L, EEF2, VASN, KIDINS220, EIF3H, TMCO1, PDGFRB, CSF1, CHMP5, LIX1L, USP11, CTDSP2, ARID4B, JUN, COL1A1, PSMB1, RPS2, CRISPLD2, PTMS, PTBP3, SRSF11, CAMSAP2, SPRED1, EIF1AX, KIRREL1, GLO1, CD74, CDKN1A, STAU1, HOOK3, PPIA, WDR26, SRSF9, UBB, EIF5A, B3GNT2, PTPN9, CDC42BPA, NBL1, SEC11A, NR2F1, KHDRBS1, RAC1, GANAB, FN1, CCT5, WASF2, DDX24, MAF, CRTC3, MRFAP1, ARID1A, SLCO3A1, CALM2, GPI, TWSG1, HLA-C, SPTAN1, GNG12, HNRNPD, DDX5, UACA, EIF3D, ANP32B, KDELR2, RPS16, RBM17, YIPF3, NES, EIF4G2, ARPC2, FOXC2, EEF1B2, METAP2, EDF1, TAGLN2, KLF9, BCL9L, TPT1, PNISR, TRAM1, TNFRSF21, NFKBIA, HADHA, APBB2, EFR3A, CDC5L, FKBP5, CD99, CCT3, NRP1, TLE5, COL4A2, PALLD, GLG1, PCGF2, BNIP3L, RPLP2, ACADVL, RPS15, BCL6, SORBS3, MGST3, ECM2, SF3B2, TMEM184B, NDUFS5, TMEM127, FHL1, SERPINH1, CPM, MAPRE1, COXFA4L2, TRIR, ARF1, BRD4, ADGRF5, YBX1, ZBTB16, TMEM123, PNPLA2, NT5DC2, SUB1, PTBP1, ENSA, RSU1, MYL12A, RTN4, RPS13, PLOD1, MYADM, PRSS23, EZR, RERE, SKI, GPRIN3, BAZ1B, FBXO32, SEC62, FARP1, PGK1, HMGN2, RACK1, RPL22, ZBTB38, RTN3, PRDX5, SP100, EPB41L2, ADCY3, RAD23B, CCNI, SSR3, HNRNPUL2, OLFML2A, OAZ1, PEAK1, PHACTR2, SEC61G, G3BP1, PDS5B, RPL3, CSNK1E, PRKCSH, SUMO2, TAOK1, PPP1R12A, F2R, EFCAB14, SORT1, ARF3, PRPF38B, TPM1, SEC63, YAP1, CLIC4, GRB2, MBNL1, MSL1, SYNPO2, RBMS1, RPLP0, TTC3, SRSF2, TOMM7, RAPGEF2, CCT6A, GRN, COL3A1, TRMT112, ARID5B, MYO1C, RPL18, GLS, SH3BGRL, NR2F2, TNS2, NSD3, CLEC11A, ATP6V1G1, CYCS, KTN1, RPL24, SEMA5A, PAG1, AHDC1, CYBRD1, TGFB1I1, RPSA, RPS7, PDIA6, ANGPT1, LHFPL6, ILF3, SSR4, SEL1L, MSN, TUBA1A, ACTN1, SSBP3, RBMX, ZFP36L1, MACF1, ADAMTS4, MLLT6, ATP5F1A, N4BP2L2, TMEM258, UBE2D2, TXN, DNAJA1, STAT3, FUS, PTPRG, SERINC1, TACC1, RASD2, ZNF24, RPL37A, SOX13, ARPC4, FOS, PABPC1, PEA15, RPL4, ACTR2, PPP1CB, CAMK2D, LTAP1, REEP3, TAP1, RPS18, RBPMS, GNB4, XRCC5, CFL1, SH3GLB1, ATP2B4, STK24, EIF1, SERF2, LRRC32, DUT, FILIP1L, SLC44A2, MAPKAPK2, COX6C, SNX6, MSRB3, BSG, UBE2K, SYNCRIP, HNRNPAB, SRP9, UTRN, RAB11B, STAT1, BTG1, CALR, TCF25, CAST, TNS3, SKP1

Column: 41467_2025_64447_MOESM16_ESM.xlsx-Figure_S7B-Figure_S7B_right_panel_vSMC
Genes (1068): U2AF2, SEC62, EZR, CST3, CHMP3, WAC, ZBTB20, ABI2, RACK1, ENPEP, ATP5MC2, ACADVL, COX6B1, DTX3, XRCC5, RPL11, TSPAN3, ARHGAP10, SCP2, RPS26, CLK1, KIRREL1, ITGA4, GAPDH, CAV1, NDFIP1, NPTN, MBNL1, RPL10A, LGI4, NUCKS1, CD164, CD9, LMOD1, LRRC32, RPLP0, NFE2L1, NFIC, LMAN1, PTMA, TMED9, COMT, RPL13A, BRD4, SELENOW, TBC1D1, TIMP3, OPTN, OR51E1, LGALS3BP, CYCS, CEBPB, ARF4, ARPC3, NAP1L1, HNRNPA2B1, IFITM3, PURA, GPI, RPLP2, PSMB2, USP11, RCSD1, MYOF, ACTR2, SGCB, RSU1, PRDX3, VAPA, RPL29, RPS16, CSRP2, GDI1, EHD2, NAB1, BGN, TWSG1, UBXN4, CNN2, IER2, RPL6, YWHAE, ELOB, LMNA, SLC38A2, CCND2, CIRBP, TLE5, RPS27, MT-CO2, CYSTM1, PDGFA, RPL37A, COL5A2, PTPRA, SRSF4, LSM14A, RPL15, SPTAN1, CAPZB, CDC5L, PRPF40A, ITGAV, MT-CYB, PABPC1, TPM2, IRAG1, BTG1, RPL10, COMMD6, MPRIP, PCYOX1, RPS3A, RPL9, BCL6, DYNC1LI2, ZC3H13, ATN1, WASF2, EIF1AX, RALBP1, PYURF, JUND, NEURL1B, YPEL5, PLCE1, FTH1, TAX1BP1, FSTL1, ZYX, F2R, PSMB4, RPS20, FAM107B, ZFP36L1, RPL7, HLA-F, CRIP2, HMGB1, NDUFA1, HSPA8, MATR3, ADIRF, CCDC50, LDHA, CRTAP, SDC2, PTK2, SEPTIN9, RPL36, CAV2, ARID4B, MAP3K20, PRKG1, CDC50A, MYO1B, SRPRA, FKBP5, PACSIN2, RERE, CD81, CNOT12, PGK1, GNAS, NCK2, PARVA, MOCS1, NRIP2, GNG12, SH3KBP1, CAST, CALU, YBX3, LIMA1, SOD3, SPARCL1, KDELR1, TINAGL1, IPO7, ADGRA2, FNDC3B, SEMA5A, CD59, MFGE8, ARHGAP5, RSF1, FHL1, PLPP1, HNRNPD, EIF3K, SLCO3A1, CAPZA1, RPS8, TUBA1A, PHLDA1, ADGRF5, EPB41L1, PPP1CB, VASN, SSB, NR3C1, RAB1A, ECE1, PPIA, SERBP1, GBP2, ENAH, PNISR, CSRP1, TRIR, RAC1, TMSB4X, PTP4A3, MACROH2A1, RBMX, COL6A2, RPS21, AHNAK, KTN1, RPS5, CTSB, SCARB2, CBX3, SFPQ, ELOVL5, NFIA, RAB6A, SPCS1, TMEM258, RBM25, CAPNS1, ZMIZ1, PMEPA1, TMEM245, S100A4, NONO, SUN2, SRRM1, SMARCA5, PNRC1, RPS25, CDC42EP4, ANKRD11, TLE1, FOXO3, SEC63, CPE, PTTG1IP, ITM2C, RPLP1, CTDSP2, PLXNB2, RPS27L, KLF2, S100A11, RPL7A, PPIG, SEC31A, EIF2S2, PDIA3, UBE2H, DDX21, LAMP1, PARM1, RTL8C, ANP32B, TM9SF2, SBDS, ATP5MF, RCAN2, PALM2AKAP2, HDGF, PDK4, LBH, RAD21, UBB, HEYL, RABGAP1, EEF1D, CRTC3, RPL39, BSG, QKI, RHOQ, COX4I1, TIPARP, RPL38, HLA-A, GUCY1A1, SRP14, TEAD1, SOD1, ZBTB7A, KDELR2, ATP5MC3, YPEL3, DDX3X, CSDE1, PPDPF, SYNPO2, CHMP4B, TPI1, KIF5B, TSC22D3, SMAP2, LUC7L3, NFKBIA, PAPOLA, MYL9, MCAM, NR2F2, JAK1, KIAA0040, PNN, ABCC9, CHCHD2, VSTM4, TLN1, LIMS1, RHOA, BBX, HSPA5, TRAM1, APP, HLA-E, H3-3B, PCBP2, ARID1A, KHDRBS1, DAAM2, TOP1, PDGFRB, TNS3, SLC25A5, UQCRB, SMIM14, OAZ2, ANGPT1, UBA2, ARHGAP1, PDIA6, RPL23, CLDND1, HNRNPA1, PLS3, TMEM50A, ENSA, UBL5, ACTN4, OLFML2A, UBA1, APOLD1, NRARP, PDLIM7, BAZ1B, CYB5R3, COL3A1, SELENOP, UTRN, TCEAL4, NDRG2, RPL8, H1-0, ADAMTS4, OLFML2B, COL6A1, PTEN, IFI16, TGFB1I1, EBF1, PLAC9, SYDE1, RBFOX2, PLXDC1, RAN, IL6ST, PSME1, PTPN12, HOOK3, ANXA5, BRD2, SF3B2, SERINC3, ARHGDIA, ZBTB16, AP3S1, OSBPL8, ATP1B2, HLA-B, ADCY3, WNK1, UQCRH, HNRNPR, ATP1A1, DAZAP2, PARK7, APLP2, PSMA7, HMGN2, ASAH1, SSR3, EIF4H, TMEM47, PFDN5, DDX5, ARPC4, FTL, MLF2, HNRNPL, EDIL3, PLN, RPS27A, CYGB, LGALS1, TIMP2, RBPMS, HINT1, PJA2, RAB11B, CRIM1, SELENOF, C11orf96, YBX1, LAMB2, ROCK2, RERGL, PAIP2, H2AZ2, TRMT112, ARF1, TAGLN, BPNT2, CD99, SAMHD1, RBM3, DYNLL1, PPP1R12A, EIF4G2, HP1BP3, MAF, PRRC2C, PICALM, SMOC2, UACA, ACAN, ENO1, MT-ND1, MAP1B, MYO1E, SET, KCNE4, BCLAF1, RPS13, RPS12, NDUFS5, FAM120A, MACF1, FBXL3, BST2, SSTR2, CCNI, RPL4, FN1, GUCY1B1, CLMN, GUCY1A2, DYNC1H1, JAG1, PPP2R5E, GPR4, CSF1, MT2A, SORT1, ZFAND5, MAP4, GHITM, MYL6, ATP5PD, ADAMTS1, KLF9, TUBB, PTPRG, ESAM, CEBPD, ID1, EIF2S3, TOMM20, EGR1, TMED10, CHURC1, SORBS3, NPM1, SRGN, DPYSL2, CD44, CALCOCO2, MT-ND4, RPL12, ARPC5, HNRNPDL, ARL6IP5, PDE3A, RPS24, STAT6, RPL41, MT-ND4L, RAP2A, HSPA1A, UQCRQ, PRRX1, CAP1, DDR2, HTRA1, RGS5, TUG1, RPS6, BCAM, EIF1, KHSRP, PAFAH1B1, RPS7, MSN, CBX6, TSPAN14, MAN1A2, NUDT4, PSMF1, B2M, CRYAB, MT1E, EIF3H, DST, SMIM3, NCOR1, LASP1, HNRNPAB, CDH6, DKK3, SPARC, VEZF1, EIF3E, SPCS2, MCL1, MTHFD2, RAB1B, IGFBP4, NREP, RAB2A, PKM, NCOA4, EDNRA, CYBRD1, NR4A1, ATP5ME, CHST2, ATP5F1A, TPPP3, TCF4, PEBP1, SON, RPN2, IGFBP5, MT-CO1, RPL21, H3-3A, OST4, LPP, GNB1, EPB41L2, RPS28, C11orf58, BMPR2, STAU1, ANXA6, MAPRE2, TOB1, EWSR1, ARHGAP17, NUCB1, FRZB, UBE2D2, GNAI2, MYL12B, NFIX, SORBS2, SRSF2, BANF1, PXDN, AHCYL1, TMEM123, AK3, ROCK1, TMEM59, PA2G4, HIP1, COX6A1, TRIM8, SH3BGRL3, TACC1, RAB31, RPS15A, RASD1, S100A6, INPP4B, SPATS2L, ATF4, MORF4L1, PHC2, FXYD6, ITGB1, LHFPL6, ATP5F1B, SPEN, RAB5B, SCAF11, TNS1, YWHAZ, REEP5, HNRNPU, FILIP1, RPL5, ZFP36, NACA, ATP2A2, CNN3, RPL32, POMP, KLF6, MAGED2, COX6C, TRIB2, TBX2, TRAK1, IQGAP1, MSL1, CCDC102B, UBE2L3, RPS2, SSR2, SRSF3, DLC1, CAVIN1, EIF4EBP2, EIF3I, RBM39, ERH, EPAS1, ESD, CD46, IRF2BP2, RPL37, SLC8A1, IFI6, THRAP3, GLG1, CALM2, COL1A1, TMED2, SQSTM1, UBE2R2, MT-ND2, UBE2D3, S1PR3, RPL27A, MYH9, PPP1R12B, MGP, LTAP1, PEAK1, GSN, HLA-C, SRSF11, COPA, SERPING1, TCEA1, FBLIM1, PCBP1, CNBP, ARPC2, TXNIP, FKBP1A, SKP1, METAP2, UBC, SAP18, PFN1, MOB1A, CALR, PPIB, RASAL2, ARHGEF7, RPL28, TPR, RTN3, PSAP, PRRC2B, LTBP1, KANK2, NUCLEOLIN, FOSB, EIF4A2, HSPD1, EFHD1, JUN, TMEM248, RPL13, RAP1B, HCFC1R1, SLC25A3, P4HB, NIBAN1, ITGA7, RPL14, PRKAR1A, FRMD3, MTPN, NCKAP1, STAT3, YY1, CTNNB1, STOM, EEF1B2, NES, CRISPLD2, TERF2IP, ITM2B, NFASC, BZW1, MICAL2, DEK, MYO1C, PTP4A2, COXFA4, CSPG4, ACTG1, COL1A2, SARAF, PDLIM1, HNRNPA0, ARID5B, RAB14, RPS23, PTBP1, HSP90AB1, PPP1R14A, NTRK2, SLC44A2, RPL35, ANXA11, ATP6V1G1, RHOB, MTDH, ASAP1, LRRFIP1, GSTP1, ITGA1, HSPB1, ZBTB38, MYH11, PRDX1, BTG2, C1QTNF1, BCL9L, RPS11, GADD45B, RPL35A, BEX3, CMTM6, MSRB3, FILIP1L, EDNRB, RAB7A, LAPTM4A, SYPL1, TIMP1, RPS15, COL18A1, RRAS, ID4, NRP1, CALD1, SEPTIN11, NRGN, TMTC1, WDR1, FBXO32, RPL18A, CTDSP1, ARHGDIB, MDH1, AKAP13, SYTL2, TAOK1, LMO4, TOMM7, CDC42BPA, ACTR3, SSRP1, AP2M1, RPS18, ZMAT3, HNRNPH1, PHACTR2, ECM2, SHISA5, RPL27, ATP5F1E, RPL22, PTGES3, LAMA4, G3BP1, SSBP3, TGOLN2, COX7A2, EEF2, DUSP1, GNB4, PGF, TMSB10, RPL30, NDUFB4, EPHX1, RAD23A, RTN4, JUNB, UBA52, RB1CC1, RPSA, RPL18, ANTXR1, CLTC, PKD2, TSC22D1, EPS8, ACTA2, TMA7, EEF1A1, SF3B1, ZEB2, SERF2, ATP6V0E1, COL4A1, ETS1, HDLBP, IFITM2, RBMS1, SSR1, VCL, TPM4, CACNA1H, RPS3, LAMA5, PDE5A, MAP3K7CL, CCDC3, ATRX, MYLK, GDI2, MARCKS, ARHGEF17, HNRNPUL1, SLC7A2, MAP4K4, PUM1, BTF3, HNRNPK, ATP5PF, PTMS, DSTN, MYADM, CD74, PALLD, GANAB, CALM1, RPL24, ADAR, SOX13, SUMO2, COX7C, FERMT2, OAZ1, MT-ATP8, NID1, COXFA4L2, BRK1, CD151, SEM1, GLUD1, MEF2D, FLNA, ARLN, SERINC1, FOS, ANGPT2, MT-CO3, MRFAP1, PPP1R15A, SH3BGRL, PCNP, AKAP12, GOLGB1, SYNE2, DDX24, GOLIM4, TMBIM6, LAMC1, COL14A1, KPNB1, SRSF5, RPS29, GJC1, MGST3, IGFBP7, CFL1, CDKN1A, BPTF, PGAM1, OS9, MT-ND3, ARF3, RPL23A, ARMCX3, A2M, ATP6V1E1, PRSS23, ENTPD1, RAB10, RPS4X, NDUFB2, THY1, HNRNPA3, FAU, LINGO1, VMP1, LEPROT, EFCAB14, DCAF7, C5orf24, C1R, ID3, ARHGEF12, ILK, FOXP1, MT-ND5, MED13L, PPP2CB, SEPTIN2, COL12A1, VIM, CSNK1E, TM9SF3, DYNC1I2, HSP90AA1, RRAGA, HSPA1B, SUB1, RPS9, COL5A3, CALM3, SYNCRIP, YWHAQ, COBLL1, YAP1, SNRPD2, ATP2B4, RDX, KLHL23, GPX3, DDX17, COL4A2, MAP2, NUTF2, CD63, SH3PXD2A, ARHGAP42, MAPKAPK2, CANX, HNRNPC, MXI1, FUS, RPS19, SLC25A6, AXL, HNRNPM, CAMK2N1, PSMB1, TUBA1B, SRRM2, ANO1, ADH5, RPL34, KMT2E, COX8A, EP300, SF1, HIF1A, EPN2, TAGLN2, SEPTIN4, MYL12A, CLTA, ADD1, SDCBP, SLIT3, FOXC2, ST13, EIF5A, NOTCH3, SPTBN1, EIF4B, VASP, ACTN1, AKT3, MT-ATP6, SNX3, NSA2, VAMP2, ATP6AP2, BCL2L1, TPM1, GJA4, WASL, EIF5B, UBE2I, EID1, NEXN, ISYNA1, CTNNA1, RPL19, RYBP, DUT, DNAJB1, HADHA, YWHAB, C12orf57, SH3GLB1, PEA15, TPT1, FAT1, RPL3, STK24, HNRNPH3, SKI, RPS14, MTCH1, TMED4, SEPTIN7, CDC42, HSP90B1, YWHAG, RPL31, ATP1B3, RRBP1, MEF2C, DNAJA1, CD248, SERPINH1, ATP5PB, GRN, PDLIM5, RPL26, EIF3A, ISCU, CLIC4, CPM, ACTB, ZFHX3, TAPBP

Column: 41467_2025_64447_MOESM16_ESM.xlsx-Figure_S7C-Figure_S7C
Genes (50): SERPINE1, PLXDC1, POSTN, DCN, CTHRC1, SFRP2, IGF1, CCDC80, CSPG4, SYNPO2, ARL4C, PDGFRA, FBLN5, VCAN, TIMP3, TM4SF1, MCAM, SLC7A2, PARM1, ABCC9, CPM, LUM, MMP2, C7, ADH1B, SLC12A2, COL18A1, INPP4B, MOXD1, THBS2, GPC3, CFD, PTN, LTBP2, SULF1, SFRP1, SPARCL1, COXFA4L2, SELENOP, C3, CLU, STEAP4, ANGPT2, COL1A1, TPPP3, SFRP4, FBLN1, APOD, OLFML2A, COL8A1

Column: 41467_2025_64447_MOESM16_ESM.xlsx-Figure_S7D-Figure_S7D
Genes (27): COL6A2, ANGPT2, LAMA4, AGT, THBS2, COL8A1, COL4A1, COL18A1, COL6A3, FN1, COL5A2, THY1, COL5A1, COL6A1, MMP11, SERPINE1, INHBA, POSTN, SPARC, TIMP1, MMP14, COL3A1, COL1A1, SULF1, COL4A2, COL1A2, PLXDC1

Column: 41467_2025_64447_MOESM16_ESM.xlsx-Figure_S11A-Figure_S11A; 41467_2025_64447_MOESM16_ESM.xlsx-Figure_S12B-Figure_S12B
Genes (37): S100A4, CSRP1, AGT, RERGL, SUCNR1, CYSLTR2, THBS2, CD248, MFAP5, CTHRC1, FN1, SFRP4, POSTN, RGS5, PDLIM5, SCARA5, CFD, RGCC, FAP, IL33, THY1, COL4A1, TMSB4X, NTRK3, ACTG2, RRAD, SFRP2, ACTA2, SPARC, ARL4C, TAGLN, CD36, FXYD6, CYGB, ITM2C, NTRK2, MYH11

Column: 41467_2025_64447_MOESM16_ESM.xlsx-Figure_S12J-Figure_S12J
Genes (32): ITM2C, S100A4, RERGL, FAP, COL4A1, AGT, TAGLN, ARL4C, RGCC, TMSB4X, CTHRC1, CYSLTR2, CSRP1, IL33, RRAD, THBS2, NTRK2, ACTG2, SPARC, ACTA2, FXYD6, NTRK3, THY1, CD248, POSTN, SUCNR1, RGS5, FN1, MYH11, CD36, CYGB, PDLIM5
